Paper: PMC10648961
Gene lists read by software from the paper's tables and supplementary files (Rummagene). Names were converted to human gene symbols, whatever the organism studied; row order is not kept.

Column: ijms-24-15760.nxml--Gene_Symbol
Caption: upregulated, and 1252 genes were downregulated in the FGR compared to the control fetuses. **Table 1**  A subset of differentially expressed genes (FGR compared to CON) containing genes with the highest fold changes and metabolic genes of interest that we particularly focused on in our studyUCP1DPEP1PIWIL3PDK4ARMC12NDUFA4L2ECI1GABARAPL1PDK1UCP2FOXO3MAP1LC3BEIF4EBP1BNIP3LDECR2SLC38A3NEDD4LSLC2A4SIRT1CSACO1OGDHPCSDHCPPARGC1BGPTMSTNIGF1GPT2IGFBP5DLGAP1VTCN1PVALBSNCBTACR1
Genes (35): GABARAPL1, IGF1, SDHC, VTCN1, PC, SIRT1, EIF4EBP1, MAP1LC3B, FOXO3, SNCB, SLC38A3, GPT, PIWIL3, ECI1, DECR2, COXFA4L2, TACR1, UCP2, BNIP3L, OGDH, PPARGC1B, MSTN, PVALB, PDK1, GPT2, DLGAP1, PDK4, NEDD4L, ARMC12, ACO1, DPEP1, UCP1, SLC2A4, IGFBP5, CS
